Paper: PMC12534705
Source: Rummagene, which extracts columns of genes from supplementary tables. Genes are given as human symbols even where the study used another organism, and not in the table's order.

Column: mmc1.pdf-3-Gene_name; mmc14.pdf-12-Gene_name
Genes (12): MT-ATP6, ATP5F1A, ATP5MK, ATP5MF, ATP5ME, ATP5MG, ATP5PB, ATP5MJ, MT-ATP8, ATP5PO, ATP5PF, ATP5PD

Column: mmc2.xlsx-Table_S1-Gene_symbol; mmc5.xlsx-Table_S1-Subunit; mmc6.xlsx-Table_S7-Ensembl_ID; mmc11.xlsx-Table_S12-Ensembl_ID
Genes (87): UQCRFS1, COX7C, COX5B, COX4I1, COX5A, UQCRC2, NDUFB7, ATP5MG, UQCR11, COX6A1, ATP5ME, NDUFB10, NDUFA5, NDUFA13, ATP5F1A, COX7B, ATP5IF1, NDUFA11, NDUFV1, NDUFA3, NDUFB11, NDUFS8, CYC1, NDUFA8, COX6B2, SDHC, ATP5MJ, ATP5MC1, ATP5MK, NDUFS6, NDUFA6, NDUFA2, COX8C, NDUFS1, ATP5PD, SDHB, NDUFB1, NDUFC2, COX7B2, ATP5PF, ATP5F1D, COX6C, COX8A, NDUFAB1, UQCRH, NDUFB8, COX7A1, ATP5F1E, COX7A2, COX6B1, NDUFA9, COX4I2, NDUFS2, UQCR10, NDUFS4, NDUFB2, NDUFS5, NDUFB6, SDHA, NDUFB5, NDUFB3, NDUFV3, UQCRB, NDUFC1, NDUFB4, UQCRC1, COXFA4, NDUFB9, ATP5MC2, NDUFV2, COX7A2L, COX6A2, ATP5F1C, ATP5MF, UQCRQ, NDUFA1, NDUFS7, ATP5MC3, SDHD, COXFA4L2, ATP5F1B, NDUFA12, NDUFS3, NDUFA10, ATP5PB, NDUFA7, ATP5PO

Column: mmc2.xlsx-Table_S1-entrezgene_id; mmc5.xlsx-Table_S1-Gene_Symbol; mmc6.xlsx-Table_S7-Gene; mmc11.xlsx-Table_S12-Gene
Genes (100): NDUFA2, ATP5MG, NDUFS3, NDUFB9, MT-ND4, COX4I1, COXFA4, COX6B1, COX6C, SDHC, NDUFB4, NDUFV2, NDUFA6, NDUFA12, NDUFB6, NDUFB11, NDUFS4, ATP5MC2, NDUFB1, CYC1, COX8C, NDUFA7, COX7A2L, UQCRH, NDUFC1, COX5A, MT-CO2, MT-CYB, NDUFS6, ATP5MC1, NDUFS2, COX6A1, COX7B2, NDUFV3, MT-ND4L, COX8A, COX6A2, NDUFB2, NDUFA10, ATP5PD, COX5B, COX7A2, ATP5MF, COX4I2, NDUFV1, ATP5ME, ATP5PB, SDHD, NDUFA3, MT-ND5, UQCR10, NDUFA11, MT-CO3, NDUFS5, NDUFB5, UQCRFS1, COX7A1, MT-ND3, MT-ND2, COXFA4L2, ATP5F1E, ATP5IF1, NDUFS1, UQCRB, MT-ATP8, COX7B, SDHB, ATP5MC3, NDUFC2, NDUFAB1, NDUFB8, MT-ND1, NDUFS8, NDUFA1, MT-ATP6, MT-CO1, NDUFA13, ATP5PO, UQCR11, ATP5F1B, SDHA, NDUFS7, NDUFA8, ATP5F1C, NDUFA5, UQCRQ, ATP5MJ, UQCRC2, NDUFB7, NDUFB3, MT-ND6, ATP5PF, COX6B2, ATP5F1A, ATP5F1D, ATP5MK, NDUFB10, UQCRC1, NDUFA9, COX7C

Column: mmc3.xlsx-Table_S2-Gene
Genes (59): NDUFAB1, NDUFC1, NDUFA8, UQCRFS1, NDUFS2, NDUFV2, COX6A1, SDHB, UQCR11, COX7A2, COX4I2, NDUFA9, NDUFA13, COX7B, UQCRQ, NDUFS1, NDUFA12, NDUFA1, NDUFB8, UQCRC1, NDUFB4, NDUFS7, NDUFB10, NDUFA3, UQCRB, ATP5PO, NDUFS4, ATP5F1E, NDUFS8, COX6A2, CYC1, ATP5F1B, NDUFB3, NDUFA2, NDUFV1, NDUFA11, UQCRC2, NDUFB9, COX4I1, SDHD, ATP5F1D, COX6B1, NDUFV3, NDUFC2, NDUFS5, NDUFA10, NDUFS3, NDUFB11, ATP5MC3, COX5A, NDUFA6, SDHC, COX5B, NDUFS6, ATP5F1A, COX8A, COXFA4, SDHA, COX7C

Column: mmc3.xlsx-Table_S2-SYMBOL
Genes (72): NDUFB4, SDHB, COX6B1, MT-CYB, NDUFA9, NDUFA10, NDUFS4, COX7A2, SDHD, NDUFC1, COX5B, ATP5F1A, NDUFV3, COX7B, SDHA, COXFA4, NDUFV1, MT-ND6, MT-CO2, ATP5F1B, UQCRC1, ATP5PO, NDUFA3, NDUFS7, NDUFA1, MT-ND1, NDUFB8, CYC1, MT-CO3, NDUFC2, COX6A1, COX8A, NDUFS5, UQCRFS1, NDUFA11, NDUFB9, NDUFA6, NDUFA12, NDUFB11, MT-ATP8, COX4I1, NDUFV2, MT-CO1, MT-ND4L, COX6A2, MT-ND4, NDUFS3, COX5A, ATP5F1E, NDUFS6, NDUFS8, COX4I2, MT-ND5, NDUFB10, NDUFS2, NDUFA8, MT-ND2, COX7C, UQCRC2, NDUFAB1, UQCR11, NDUFB3, MT-ATP6, UQCRB, ATP5F1D, NDUFA13, UQCRQ, NDUFS1, NDUFA2, SDHC, ATP5MC3, MT-ND3

Column: mmc4.xlsx-Table_S4-Ensembl_ID
Genes (76): NDUFS3, NDUFB3, NDUFB4, NDUFB2, COX6A1, NDUFV1, ATP5MC1, NDUFA9, ATP5F1A, ATP5PB, COX8A, NDUFA8, NDUFB7, ATP5MK, NDUFS2, COX5B, NDUFS8, COX5A, NDUFA13, ATP5MF, NDUFA2, NDUFA12, UQCRFS1, NDUFA5, COX7B, NDUFA1, UQCRH, NDUFB9, NDUFA10, NDUFB5, UQCRC1, ATP5F1B, ATP5F1D, COXFA4, CYC1, NDUFC2, UQCRC2, NDUFS1, COX6B1, COX6C, NDUFAB1, NDUFB8, NDUFS7, ATP5MJ, ATP5F1C, NDUFS4, NDUFB6, NDUFS6, NDUFA3, NDUFA11, COX7A2, ATP5PD, NDUFC1, COX4I1, NDUFS5, SDHA, NDUFV2, COX7C, ATP5MG, NDUFB11, UQCRQ, ATP5PF, ATP5ME, SDHC, NDUFA7, NDUFB1, UQCRB, NDUFB10, SDHB, SDHD, NDUFV3, NDUFA6, ATP5F1E, UQCR11, ATP5PO, UQCR10

Column: mmc4.xlsx-Table_S4-Gene
Genes (89): NDUFA1, NDUFA7, MT-ATP8, NDUFA2, NDUFS5, NDUFV2, NDUFA10, ATP5MF, NDUFB6, NDUFS1, NDUFV1, NDUFA11, COX7B, NDUFA3, ATP5ME, NDUFS6, ATP5F1B, NDUFB9, NDUFB1, NDUFA9, MT-ND2, NDUFS4, UQCRC1, NDUFA6, MT-ND4, NDUFB7, COX7C, MT-CO2, UQCRC2, NDUFV3, UQCRFS1, COXFA4, NDUFB3, ATP5F1D, MT-ND4L, MT-ND6, COX6C, COX6A1, NDUFC2, MT-ND5, SDHC, SDHA, ATP5PF, MT-ND3, ATP5F1A, NDUFA12, ATP5MG, COX7A2, COX8A, CYC1, NDUFAB1, NDUFS8, ATP5F1E, COX4I1, MT-CO3, NDUFB5, SDHB, ATP5MJ, COX6B1, NDUFS7, NDUFS2, NDUFS3, NDUFA8, NDUFB4, ATP5PO, NDUFB10, MT-CO1, NDUFC1, NDUFB11, UQCRQ, UQCRH, UQCR10, ATP5MK, SDHD, NDUFA13, ATP5PD, NDUFB8, UQCRB, UQCR11, NDUFA5, COX5A, ATP5PB, NDUFB2, ATP5F1C, MT-ND1, ATP5MC1, MT-CYB, COX5B, MT-ATP6
